Paper: PMC10870651
Source: Rummagene, which extracts columns of genes from supplementary tables. Genes are given as human symbols even where the study used another organism, and not in the table's order.

Column: 40164_2024_487_MOESM1_ESM.docx-1-gene
Genes (33): CCND3, BCL6, ABL1, CCR4, BIRC3, CDKN1B, ATG2B, ASXL1, CREBBP, CBL, CCND2, ASXL2, CD28, BCORL1, CD58, B2M, BRAF, BCOR, ZNF384, CALR, CNOT3, CDC25C, BTK, CASP8, CSF3R, CD79B, BCL2, CCND1, ATM, CRLF2, CARD11, CDKN2A, BRINP3

Column: 40164_2024_487_MOESM1_ESM.docx-1-gene_1
Genes (33): FAT1, EED, CSNK1A1, DIS3, FLT3, DDX3X, IRF4, GATA1, KDM6A, CXCR4, JAK3, EZH2, DNM2, ETNK1, GATA3, EGR1, DNMT3B, DDX41, KIT, ETV6, FGFR3, GATA2, IDH2, TENT5C, FBXW7, JAK1, JAK2, IDH1, GNA13, DNMT3A, CUX1, IL7R, ID3

Column: 40164_2024_487_MOESM1_ESM.docx-1-gene_2
Genes (34): RBBP6, NRAS, MYD88, PPM1D, MAP2K1, KLF2, NPM1, PRPS1, PIGA, MAX, NT5C2, MPL, NF1, PTEN, PRDM1, PAX5, MYC, PTPN11, PLCG1, NOTCH2, KMT2D, MED12, MEF2B, PDGFRB, MAPK1, NOTCH1, RAD21, PLCG2, PRKCB, RPL10, RELN, RHOA, KMT2A, KRAS

Column: 40164_2024_487_MOESM1_ESM.docx-1-gene_3
Genes (34): XPO1, TCF3, SUZ12, SRSF2, TERT, TAL1, SETBP1, ZBTB7A, SMC3, TNFAIP3, STAG2, SETD2, STAT5B, STAT3, TNFRSF14, NSD2, SF3B1, SH2B3, USP7, SF1, SRP72, WT1, TRAF3, SMC1A, NOTCH4, TET2, TPMT, RUNX1, U2AF1, TP53, ZRSR2, PRPF3, SPEN, NOTCH3

Column: 40164_2024_487_MOESM1_ESM.docx-2-ABCB1
Genes (15): CEBPA, KRAS, DDX41, ITPKB, PRDM1, SRP72, NSD2, HRAS, EPHA7, ATRX, PAX5, BRAF, CBLC, MYC, SBDS

Column: 40164_2024_487_MOESM1_ESM.docx-2-ABL1
Genes (17): GATA1, EPOR, DIS3, KRT20, ID3, SRSF2, TERT, PDGFRA, WT1, JAK1, SETBP1, PRF1, CHD8, BRCA1, MYD88, CCND1, B2M

Column: 40164_2024_487_MOESM1_ESM.docx-2-ANKBD26
Genes (17): TET2, CIITA, CCND3, XPO1, DKC1, BCL10, GATA2, LMO2, IDH1, JAK2, SETD2, MYOM2, PDGFRB, STAG2, ETV6, BRCA2, PRKDC

Column: 40164_2024_487_MOESM1_ESM.docx-2-APC
Genes (16): CREBBP, CD28, LYN, IDH2, STAT3, EZH2, PRPF8, PHF6, BRIP1, ZAP70, TNFAIP3, SETDB1, JAK3, DNM2, BCL2, NF1

Column: 40164_2024_487_MOESM1_ESM.docx-2-ARID1A
Genes (16): TENT5C, KDM6A, BTG1, PTEN, CD58, MAP2K1, STAT5B, TNFRSF14, NOTCH1, DNMT3A, BCL6, PIGA, CRLF2, GNA13, ZRSR2, IKZF1

Column: 40164_2024_487_MOESM1_ESM.docx-2-ARID1B
Genes (16): GNAI2, BTK, TP53, IKZF2, EED, CSF1R, MCL1, CD79A, PIK3CA, NOTCH2, BCOR, STAT6, FAS, SGK1, KIT, PTPN11

Column: 40164_2024_487_MOESM1_ESM.docx-2-ARID2
Genes (16): MEF2B, GNAS, BCORL1, CD79B, TPMT, IKZF3, CSF3R, PIK3CD, SUZ12, NPM1, RAD21, EGFR, FAT1, SH2B3, KMT2A, CALR

Column: 40164_2024_487_MOESM1_ESM.docx-2-ASXL1
Genes (14): MFHAS1, NRAS, IL7R, CTCF, GNB1, PIM1, SYK, RELN, CARD11, TRAF3, CDKN1A, EGLN1, BIRC3, KMT2B

Column: 40164_2024_487_MOESM1_ESM.docx-2-ATG2B
Genes (16): IRF4, RHOA, CBL, PLCG2, CUX1, MPL, FBXW7, BLM, TAL1, U2AF1, NT5C2, GSKIP, KMT2C, CDKN2A, ELANE, SMC3

Column: 40164_2024_487_MOESM1_ESM.docx-2-ATM
Genes (16): CDKN2B, MTOR, PALB2, EP300, SOCS1, HAX1, FLT3, CXCR4, KMT2D, CBLB, RUNX1, TCF3, IRF8, BPGM, PPM1D, VHL

Column: 40164_2024_487_MOESM1_ESM.docx-3-ABCB1
Genes (26): JAK2, RAD21, XPO1, SMARCA4, EPHA7, TERT, BCORL1, KMT2D, SBDS, HLA-A, PIK3CD, PRKCB, NF1, CHD2, GNA13, IGLL5, CD58, FBXW7, DNMT3B, ATG2B, MCL1, TRAF3, NT5C2, STAT3, CTCF, BTK

Column: 40164_2024_487_MOESM1_ESM.docx-3-ABL1
Genes (25): CALR, DTX1, FGFR3, P2RY8, ATM, IKZF1, PRKD2, KRAS, U2AF1, STAT5B, HLA-C, CUX1, EPOR, JAK3, TET1, CHD8, BIRC3, MED12, NFE2, CD79A, SETBP1, ZAP70, GNAI2, PIK3R1, RASA2

Column: 40164_2024_487_MOESM1_ESM.docx-3-ANKBD26
Genes (26): CD79B, CXCR4, FLT3, CIITA, SMC3, KRT20, HLA-DMB, GNAS, PRKDC, PALB2, BLM, RB1, NFKBIA, UBE2A, ZBTB7A, IKZF2, ATRX, DUSP2, STAT6, ETNK1, CARD11, MEF2B, PIM1, JUNB, TET2, SETD1B

Column: 40164_2024_487_MOESM1_ESM.docx-3-APC
Genes (24): CDC25C, KDM6A, SETD2, PAX5, LCOR, SMO, ETV6, UBR5, CYLD, CBL, RBBP6, EBF1, BPGM, ZFP36L1, NFKBIE, IKZF3, GNB1, CDC50A, HNRNPK, MFHAS1, PIM2, PRPF8, B2M, SUFU

Column: 40164_2024_487_MOESM1_ESM.docx-3-ARID1A
Genes (26): PRPS1, IL7R, EZH2, RELN, SOCS1, TMSB4X, SETDB1, USP7, SUZ12, HRAS, NOTCH1, EED, KIT, PDGFRA, CREBBP, GSKIP, ZMYM3, BACH2, CBLB, FYN, PLCG1, LMO2, DDX3X, MPL, CDKN1A, BRAF

Column: 40164_2024_487_MOESM1_ESM.docx-3-ARID1B
Genes (26): ZNF292, GAB2, VAV1, SF1, MTOR, PSMB5, IRF2BP2, PLCG2, SYK, KLF2, TENT5C, DDX41, CBLC, RHOA, CRLF2, LTB, H1-2, HUWE1, CDKN1B, PDGFRB, BCL10, NOTCH2, SP140, BRCA1, EGFR, TNFAIP3

Column: 40164_2024_487_MOESM1_ESM.docx-3-ARID2
Genes (24): EGLN1, CCND1, TAL1, FAS, CDKN2A, POT1, BRCA2, H1-3, PTEN, DIS3, PDS5B, MYC, IRF4, NOTCH3, HVCN1, LYN, GATA1, RPL10, TNFRSF14, CSF1R, SPEN, ZRSR2, VHL, BCL2

Column: 40164_2024_487_MOESM1_ESM.docx-3-ARID5B
Genes (25): BRIP1, EGR1, CCND3, SGK1, CSF3R, TOX, GATA2, SRP72, PPM1D, BCL6, TBL1XR1, RRAGC, DKC1, PHF6, IRF8, CDKN2B, ID3, NSD2, H1-4, MAP2K1, KMT2A, MYCN, NOTCH4, PTPN1, FAT1

Column: 40164_2024_487_MOESM1_ESM.docx-3-ASXL1
Genes (25): H1-5, ELANE, DNM2, RUNX1, CSMD1, BTG1, SRSF2, SH2B3, TCF3, CCR4, FAT4, IDH1, GATA3, MYD88, KMT2B, PIGA, WT1, BCL7A, TP53, CDKN2C, NPM1, PRDM1, MAPK1, ITPKB, PTPN11

Column: 40164_2024_487_MOESM1_ESM.docx-3-ASXL2
Genes (22): JAK1, PRF1, CEBPA, STAG2, PIK3CA, IDH2, KMT2C, MYOM2, DNMT3A, XBP1, SH2D1A, BCOR, TPMT, NRAS, SAMHD1, EP300, HAX1, BTG2, CD28, CSNK1A1, PTPRD, MAX
